Gene lists read by software from the paper's tables and supplementary files (Rummagene). Names were converted to human gene symbols, whatever the organism studied; row order is not kept.

Genes (15): ARFGEF3, BAZ1A, CDKL5, ERC2, GABRG2, GRIN1, HECW2, KCNA1, KCNQ2, SCN2A, SETD5, SMC1A, SYNGAP1, TBC1D4, ZMYND11
Column: jmedgenet-2016-103814.nxml--Gene
Caption: causative genes such as SCN2A and SYNGAP1, identified in 20 and 12 cases, respectively (**table 2**)  Showing the number of DNMs identified in cases and controls in previous exome sequencing studies, as well as the OMIM designation number, for genes with DNMs found in this studySCN2ASYNGAP1SETD5HECW2CDKL5KCNQ2ZMYND11KIAA1244TBC1D4KCNA1BAZ1AERC2GABRG2GRIN1SMC1A

Paper: PMC5099177
